Source: Rummagene, which extracts columns of genes from supplementary tables. Genes are given as human symbols even where the study used another organism, and not in the table's order.

Genes (161): ACHE, ALPG, ALPI, ALPL, ALPP, ART1, ART3, ART4, BCAN, BST1, BST2, CA4, CACNA2D1, CACNA2D2, CACNA2D3, CACNA2D4, CCDC180, CD109, CD14, CD160, CD177, CD24, CD48, CD52, CD55, CD58, CD59, CDH13, CEACAM5, CEACAM6, CEACAM7, CEACAM8, CFC1, CNTFR, CNTN1, CNTN2, CNTN3, CNTN4, CNTN5, CNTN6, CPM, CPO, CRIPTO, DMKN, DNAAF11, DPEP1, DPEP2, DPEP3, EFNA1, EFNA2, EFNA3, EFNA4, EFNA5, EMC10, ENG, ENPP6, FAM241B, FCGR3B, FOLR1, FOLR2, GAS1, GFRA1, GFRA2, GFRA3, GFRA4, GLIPR1L1, GML, GP2, GPC1, GPC2, GPC3, GPC4, GPC5, GPC6, GPIHBP1, HJV, HSPA5, HYAL2, IGSF21, ITLN1, IZUMO1R, LPL, LSAMP, LY6D, LY6E, LY6G6C, LY6G6D, LY6H, LY6K, LY6L, LYNX1, LYPD1, LYPD2, LYPD3, LYPD4, LYPD5, LYPD6, LYPD6B, LYPD8, MDGA1, MDGA2, MELTF, MICA, MMP17, MMP25, MOXD1, MSLN, NALF2, NCAM1, NEGR1, NRN1, NRN1L, NT5E, NTM, NTNG1, NTNG2, NYX, OMG, OPCML, OTOA, PGRMC1, PLAUR, PLET1, PRND, PRNP, PRSS21, PRSS41, PRSS8, PSCA, RAB5IF, RAET1G, RAET1L, RECK, RGMA, RGMB, RTN4R, RTN4RL1, RTN4RL2, SEMA6A, SEMA7A, SIRPB1, SMPDL3B, SPACA4, SPAM1, SPRN, TECTA, TECTB, TEX101, TFPI, THY1, TNFRSF10C, TREH, TSPAN1, ULBP1, ULBP2, ULBP3, UMOD, VNN1, VNN2, VTCN1, XPNPEP2
Column: JCB_202208159_TableS2.docx-0-Gene
Caption: are not expressed in HEK293 cells (RNA-seq data shown in Fig. 5 A and **Table S2**)  shows GPI-AP mRNA levels in HEK293 cells (TPM by RNA-seq)  Click here for additional data file

Genes (174): ADPGK, AHSA1, APLP2, ARCN1, ARSA, ARSB, ARSG, ARSK, ARSL, ARV1, ASPH, ATF6, ATF6B, ATP6AP2, B3GALT4, BCAP29, BCAP31, CALR, CALU, CCN1, CD59, CDK1, CKAP4, CLCC1, CLGN, CLSTN1, CNPY2, CNPY3, COPA, COPB1, COPG1, CRTAP, DAD1, DDOST, DHCR7, DPM1, EDEM1, EDEM2, EDEM3, ELAVL1, ERAP1, ERAP2, ERMP1, ERN1, ERO1A, ERO1B, ERP29, ERP44, EXT1, EXT2, EXTL3, FBXO6, FIBIN, FKBP7, FKBP9, FKTN, FZD6, GANAB, GPAA1, GPC3, GPX8, HACD3, HACL2, HLA-DPA1, HLA-F, HM13, HYAL2, HYOU1, IKBIP, ITPR2, ITPR3, JMJD8, KPNB1, KTN1, LAMB1, LAMB2, LAMC1, LBR, LMAN1, LMAN2, LMF1, LMF2, LRP5, LRP6, MAGT1, MANF, MESD, MFGE8, MIA2, MLEC, MOGS, MOXD1, NCLN, NENF, NOMO3, NPC1, NUCB1, NUCB2, OS9, P3H1, P3H2, P3H3, P3H4, P4HA1, P4HA2, P4HB, PCSK6, PDIA3, PDIA4, PDIA5, PDIA6, PGAP1, PIGB, PIGG, PIGK, PIGO, PIGT, PIGU, PLD3, PLOD1, PLOD2, PLOD3, POMT1, POMT2, PPIB, PRDX4, PTGFRN, PXDN, RCN1, RCN2, RPN1, RPN2, RTN4R, SARAF, SCAP, SEC63, SELENON, SELENOT, SIL1, SLC33A1, SOAT1, SPCS2, SPCS3, SRPRA, STIM1, STIM2, STT3A, STT3B, SUCO, SULF1, SULF2, SUMF1, SUMF2, SURF4, TECR, TERT, TMED2, TMED4, TMED5, TMED7, TMED9, TMEM259, TMTC3, TMX1, TMX3, TOR1A, TOR1B, TPST2, UBAC2, UCHL1, UGT8, ULBP1, WLS, WNT5B
Column: JCB_202208159_TableS3.docx-0-Genes; JCB_202208159_TableS3.docx-1-Genes
Caption: the top 10 is highlighted in orange, and ARV1 is highlighted in red. See **Table S3**  shows TurboID results  Click here for additional data file

Paper: PMC9997660
